Paper: PMC10701587
Gene lists read by software from the paper's tables and supplementary files (Rummagene). Names were converted to human gene symbols, whatever the organism studied; row order is not kept.

Column: BLOODA_ADV-2023-011389-mmc1.xlsx-Table_S1-Table_S1_List_of_analyzed_genes
Caption: Supplemental Tables
Genes (8): ASXL1 BCOR BCORL1 CALR CBL CEBPA CUX1 DDX41

Column: BLOODA_ADV-2023-011389-mmc1.xlsx-Table_S1-Unnamed_1
Caption: Supplemental Tables
Genes (6): DNMT3A EZH2 GNAS IDH1 IDH2 JAK2

Column: BLOODA_ADV-2023-011389-mmc1.xlsx-Table_S1-Unnamed_2
Caption: Supplemental Tables
Genes (8): KIT KRAS MPL NF1 NPM1 NRAS RUNX1 SETBP1

Column: BLOODA_ADV-2023-011389-mmc1.xlsx-Table_S1-Unnamed_3
Caption: Supplemental Tables
Genes (7): SF3B1 SRSF2 STAG2 TET2 TP53 U2AF1 ZRSR2
